Paper: PMC11295441
Source: Rummagene, which extracts columns of genes from supplementary tables. Genes are given as human symbols even where the study used another organism, and not in the table's order.

Column: 12889_2024_19613_MOESM2_ESM.pdf-1-Unnamed_0
Genes (9): SP3 SP4 SP7 SP2 SP9 SP1 SP8 SP6 SP5
